Paper: PMC9334634
Source: Rummagene, which extracts columns of genes from supplementary tables. Genes are given as human symbols even where the study used another organism, and not in the table's order.

Column: 41419_2022_4999_MOESM1_ESM.docx-0-Gene
Caption: inhibitor (Roche) mixture. The soluble fractions of cell lysates were isolated by centrifugation at 1**2**  Supplementary Info
Genes (18): ATF4 ATF6 CCNE1 CCNF CDK1 CDK2 CDK5 DDIT3 ERN1 GCK HAS2 HK1 HK2 HKDC1 SLC2A1 SLC2A2 SLC2A4 XBP1
